Paper: PMC6518984
Source: Rummagene, which extracts columns of genes from supplementary tables. Genes are given as human symbols even where the study used another organism, and not in the table's order.

Column: APJON-6-212.nxml--Target
Caption: checkpoints.[26] To date, the FDA has approved several mAbs for the treatment of cancer [**Table 2**]  Monoclonal antibodies (mAbs)VEGFCD19CD30EGFRCD38GD2 ganglosideSLAMF7CD33CD20PDGF R alphaHER-2VEGFR2
Genes (9): ERBB2 TNFRSF8 VEGFA CD38 SLAMF7 EGFR CD33 CD19 KDR
